Paper: PMC10632131
Gene lists read by software from the paper's tables and supplementary files (Rummagene). Names were converted to human gene symbols, whatever the organism studied; row order is not kept.

Column: 41588_2023_Article_1527.nxml--Unnamed_3; 41588_2023_1527_MOESM3_ESM.xlsx-Supplementary_Table_11-Unnamed_5; 41588_2023_1527_MOESM3_ESM.xlsx-Supplementary_Table_12-Unnamed_5
Caption: Using a discovery set of 50,47**1**  Conditionally independent GWS variants from the main modelClosest geneFMN2/GREM2SLC8A1PRKCESPTBN1EN1FZD7CTNNB1FGFRL1DMP1SUPT3HTENT5ARSPO3CCDC170ESR1PRKAR1BAQP1STARD3NLC7orf76WNT16TNFRSF11BMBL2SOX6ARFGAP2LRP5TPCN2TMEM135PLET1B4GALNT3RND1CRADDAKAP11BMP4TRMT61ATMCO5ATLE3AXIN1SALL1IRX5SMG6SOSTTAC4FAM210ANFATC1ETS2
Genes (43): AKAP11 AQP1 ARFGAP2 AXIN1 B4GALNT3 BMP4 CCDC170 CRADD CTNNB1 DMP1 EN1 ESR1 ETS2 FGFRL1 FZD7 IRX5 LRP5 MBL2 MIMS1 NFATC1 PLET1 PRKAR1B PRKCE RND1 RSPO3 SALL1 SEM1 SLC8A1 SMG6 SOST SOX6 SPTBN1 STARD3NL SUPT3H TAC4 TENT5A TLE3 TMCO5A TMEM135 TNFRSF11B TPCN2 TRMT61A WNT16

Column: 41588_2023_1527_MOESM3_ESM.xlsx-Supplementary_Table_5-Unnamed_6
Caption: Using a discovery set of 50,47**1**  Supplementary Tables 1–22
Genes (51): AKAP11 AQP1 ARFGAP2 AXIN1 B4GALNT3 BMP4 CALCOCO1 CCDC170 CHSY1 CRADD CTNNB1 CYP19A1 DMP1 EN1 ESR1 ETS2 EXT1 FGFRL1 FZD7 IRX5 LRP5 MACC1 MBL2 MIMS1 NFATC1 PLET1 PRF1 PRKAR1B PRKCE RND1 RSPO3 SALL1 SCGB1A1 SEM1 SHBG SLC8A1 SMG6 SOST SOX6 SPTBN1 STARD3NL SUPT3H TAC4 TENT5A TLE3 TMCO5A TMEM135 TNFRSF11B TPCN2 TRMT61A WNT16

Column: 41588_2023_1527_MOESM3_ESM.xlsx-Supplementary_Table_8-Unnamed_7
Caption: Using a discovery set of 50,47**1**  Supplementary Tables 1–22
Genes (42): ARFGAP2 B4GALNT3 CCDC170 CFAP97D1 CKB CRADD CTBP1 EML6 ESR1 FGFRL1 FMN2 IDUA LDLRAD4 LRP5 MAEA MARK3 MIMS1 MPP3 MRPL28 NFATC1 PRKAR1B PRKCE RND1 RNF212 RNMT RSPO3 RUNX2 SFRP4 SLC8A1 SMG6 SOX6 SPON2 SPTBN1 STARD3NL SUPT3H TENT5A TMEM135 TNFRSF11B TPCN2 TRMT61A UVSSA WNT16

Column: 41588_2023_1527_MOESM3_ESM.xlsx-Supplementary_Table_9-Unnamed_3
Caption: Using a discovery set of 50,47**1**  Supplementary Tables 1–22
Genes (71): ACP2 AGBL2 AKAP11 ARFGAP2 ARHGAP1 ASB16 AXIN1 B4GALNT3 BMP4 C11orf52 CCDC170 CKB COA8 CPED1 CPLX1 CSTPP1 CTBP1 DDB2 DDN DGKQ DPH1 EML6 F2 FAM3C FGFRL1 FNBP4 GAK GPATCH8 GREM2 HSD17B13 IBSP IDUA KLC1 LRP4 MAEA MARK3 MIMS1 MPP3 MYEOV NCAM1 NFKBIE NME4 NR1H3 PACSIN3 PGAP6 PRKAR1B PRKCE RAPSN RGS11 RNMT RSPO3 RUNX2 SFRP4 SGSM2 SLC26A1 SLC8A1 SMG6 SOCS2 SOST SPTBN1 SRR SUPT3H TDRD9 TNFRSF11B TPCN2 TRMT61A UVSSA WNT16 XRCC3 ZFYVE21 ZNF408

Column: 41588_2023_1527_MOESM3_ESM.xlsx-Supplementary_Table_10-Unnamed_5
Caption: Using a discovery set of 50,47**1**  Supplementary Tables 1–22
Genes (44): AKAP11 AQP1 ARFGAP2 AXIN1 B4GALNT3 BMP4 CCDC170 CRADD CTNNB1 DMP1 EN1 ESR1 ETS2 FGFRL1 FMN2 FZD7 IRX5 LRP5 MBL2 MIMS1 NFATC1 PLET1 PRKAR1B PRKCE RND1 RSPO3 SALL1 SEM1 SLC8A1 SMG6 SOST SOX6 SPTBN1 STARD3NL SUPT3H TAC4 TENT5A TLE3 TMCO5A TMEM135 TNFRSF11B TPCN2 TRMT61A WNT16

Column: 41588_2023_1527_MOESM3_ESM.xlsx-Supplementary_Table_15-Unnamed_5
Caption: Using a discovery set of 50,47**1**  Supplementary Tables 1–22
Genes (9): ABR EN1 FGFRL1 RSPO3 SOST TAC4 TNFRSF11B WNT16 ZNF800
